Paper: PMC6201141
Source: Rummagene, which extracts columns of genes from supplementary tables. Genes are given as human symbols even where the study used another organism, and not in the table's order.

Column: etm-16-05-3777.nxml--Unnamed_0
Caption: of SSTR1, SSTR2, SSTR3 and SSTR5 was significantly increased in the EMS group (P<0.05; **Table II**)  Expression of SSTR subtypes in endometrial tissues of ectopic (n=30), eutopic (n=12) and control endometrium (n=14) groupsGroup/subtypeControlSSTR1SSTR2SSTR3SSTR4SSTR5Eutopic endometriumEctopic endometrium
Genes (5): SSTR5 SSTR4 SSTR2 SSTR3 SSTR1
